Paper: PMC6066910 (part 3 of 3)
Source: Rummagene, which extracts columns of genes from supplementary tables. Genes are given as human symbols even where the study used another organism, and not in the table's order.

Column: mmc2.xlsx-CD43_iG2negND_iG2posND-ID
Caption: Data S1. Genes Differentially Expressed in iG2+/+ and iG2−/− HE, Non-HE, and CD43+ Cells
Genes (1627): A2M AAK1 AAMDC ABAT ABCA1 ABCA7 ABCB6 ABCC4 ABCG1 ABHD16A ABHD2 ABHD4 ABI3 ABL2 ABLIM1 ABTB2 ACCS ACER2 ACIN1 ACKR3 ACP3 ACSL1 ACSM3 ACSS1 ACTA2 ACTC1 ACVRL1 ADAM12 ADAM19 ADAM23 ADAMTS12 ADAMTS4 ADAMTS9 ADCY3 ADCY4 ADCYAP1 ADGRA2 ADGRE2 ADGRF5 ADGRG3 ADGRG6 ADGRL2 ADGRL4 ADM ADORA2B ADRA2A AFAP1L1 AFAP1L2 AFP AGAP1 AGAP5 AGPAT2 AGRN AGT AHNAK AHR AHSG AJUBA AK7 AKAP19 AKR1C1 AKR1D1 AKR7A2 ALAS2 ALCAM ALDH1A1 ALOX12 AMACR AMHR2 AMMECR1 AMOT AMOTL2 ANGPT2 ANGPTL2 ANGPTL4 ANK1 ANK3 ANKRD1 ANKRD18B ANKRD27 ANKRD33B ANTXR2 ANXA1 ANXA2 ANXA3 ANXA5 ANXA6 AP1S2 APBB1 APBB1IP APBB2 APLNR APOA1 APOA2 APOA4 APOB APOBEC3B APOBEC3C APOBEC3D APOBEC3F APOBEC3G APOC3 APOLD1 APOM APP AQP3 ARAP3 ARHGAP18 ARHGAP26 ARHGAP28 ARHGAP29 ARHGAP6 ARHGEF15 ARHGEF17 ARHGEF25 ARHGEF6 ARL15 ARL4C ARL6 ARL8A ARMC8 ARMCX2 ARMCX4 ARRDC3 AS3MT ASGR1 ASGR2 ASIC4 ASPHD2 ASPNAT ASS1 ATP10D ATP1B1 ATP2A3 ATP5F1E ATP5IF1 ATP5ME ATP5MF ATP6V0A2 ATP8B1 ATP8B4 ATP9A ATXN7L1 B3GALNT1 BAALC BACE2 BCAM BCAR1 BCAR3 BCHE BCL2 BCL2L1 BCL2L11 BCL6B BCORL1 BEND7 BEX1 BEX4 BGN BIN1 BLOC1S5 BLVRB BMERB1 BMF BMI1 BMP10 BMP2 BMP2K BMP4 BMP6 BMPR2 BNIP3L BRCA2 BST2 BTK C11orf21 C12orf75 C12orf76 C1orf115 C1orf116 C2CD2 C4A C8orf58 CA8 CABLES1 CADM1 CADM4 CALCRL CALD1 CALHM5 CAMK1 CAMK2D CAMSAP2 CAP2 CAPG CAPN5 CAPRIN2 CARD10 CARMIL1 CARTPT CASK CASS4 CAT CAV1 CAV2 CAVIN2 CAVIN3 CBFA2T3 CCDC106 CCDC12 CCDC136 CCDC18 CCDC183 CCDC69 CCDC8 CCDC88B CCL2 CCM2L CCN1 CCN2 CCND3 CCNYL1 CCR6 CCSER2 CD180 CD200 CD200R1 CD226 CD248 CD276 CD300A CD302 CD34 CD36 CD3D CD40 CD47 CD48 CD53 CD55 CD59 CD84 CD86 CD9 CD93 CDC42EP1 CDC42EP3 CDC50A CDH1 CDH11 CDH13 CDH2 CDH5 CDK14 CDKN1C CDKN2B CDKN2D CDKN3 CEBPA CEMIP2 CENPF CENPQ CEP112 CERS2 CETN3 CFAP161 CFAP210 CFAP45 CFH CFP CGNL1 CHST15 CHST2 CITED2 CKAP2L CKAP4 CKB CKS1B CKS2 CLCN4 CLDN5 CLDN7 CLEC11A CLEC14A CLEC1A CLIP3 CLK1 CLSTN3 CMAS CMBL CMIP CMTM5 CNRIP1 CNST COG8 COL11A1 COL15A1 COL1A1 COL1A2 COL24A1 COL27A1 COL2A1 COL3A1 COL4A1 COL4A2 COL4A6 COL5A1 COL5A2 COL6A1 COL6A2 COL9A2 COLEC10 COLEC12 CORO1A CORO6 COX17 COX5B COX7A2 COX7B COX7C CPE CPED1 CPNE2 CPOX CPT1C CPVL CREB3L3 CRIM1 CRIP2 CRIPT CRISPLD1 CRMP1 CROT CRYBG3 CRYM CSF1R CSF2RB CSGALNACT1 CSRP2 CTHRC1 CTNNBL1 CTSH CTSO CTTN CTTNBP2 CX3CR1 CXCL1 CXCL12 CXCL3 CXCL5 CXCR4 CYBB CYP1A1 CYP27A1 CYP2S1 CYTH4 CYTIP CYTL1 DAB2 DACT1 DAPK3 DAPP1 DBF4B DBNDD2 DCAF5 DCBLD1 DCBLD2 DCHS1 DCLK2 DDC DDIT4 DENND11 DENND2B DENND3 DENND5B DEPP1 DES DGKI DHRS1 DIAPH1 DIAPH2 DIAPH3 DIO3 DIPK1A DIPK2A DIPK2B DKK1 DKK3 DLGAP4 DLK1 DLL4 DLX3 DNAJB5 DNAJC6 DNAJC9 DOCK4 DOCK5 DOCK6 DOCK8 DOCK9 DOK3 DOK4 DPF3 DPP4 DPYSL3 DSE DSG2 DSP DUSP3 DUSP5 DUSP6 DUT DXO DYNLT3 DYSF ECE1 ECM1 ECSCR EDN1 EFCAB14 EFEMP1 EFEMP2 EFHC2 EFNA1 EFNB1 EFNB2 EFS EGFL8 EGR1 EHD4 ELK3 ELL2 ELOVL6 EMCN EME1 EMP1 EMP3 EMX1 ENG ENO2 ENO3 ENPP1 ENPP2 ENSA ENTPD1 ENTPD7 ENTREP3 ENY2 EOGT EPAS1 EPB41 EPB41L3 EPB41L4A EPB42 EPCAM EPHA2 EPHX2 EPOR ERBB2 ERCC6 ERG ERMAP ERO1A ERRFI1 ESAM ESCO2 ESM1 ETS1 EXOC3L1 EXT1 EXTL3 F2RL1 F2RL2 F2RL3 F3 FADS1 FADS2 FAH FAM107B FAM111A FAM114A1 FAM117A FAM124B FAM13C FAM174B FAM184A FAM20C FAM219A FAM241A FAM43A FAM86B1 FANK1 FARP1 FAT4 FAXDC2 FBLIM1 FBN1 FBN2 FBXL7 FBXO21 FCER1G FCGR1A FCN3 FECH FERMT2 FERMT3 FEZ1 FGA FGB FGFBP3 FGFR1 FGG FHIP2A FIGNL2 FILIP1 FIRRM FKBP11 FKBP1B FKBP2 FKBP9 FLNC FLRT2 FLRT3 FLT1 FLT4 FMNL2 FMNL3 FN1 FNBP1 FNDC3B FNTB FOXC1 FOXN2 FPR2 FRAS1 FREM1 FRMD4B FRZB FSCN1 FSD1 FSTL1 FTH1 FUNDC1 FUT1 FXN FXYD5 FXYD6 FZD1 FZD4 FZD5 FZD6 FZD7 G0S2 G2E3 GAB3 GABBR1 GABRE GABRQ GAD1 GADD45A GADD45B GALC GALK2 GALNT10 GALNT14 GALNT18 GAP43 GARRE1 GAS6 GASK1B GATA1 GATA2 GATA3 GATA4 GBP2 GBP4 GCNT1 GCOM1 GCSAML GDF11 GDPD1 GDPD5 GFI1B GIMAP1 GIMAP1-GIMAP5 GIMAP4 GIMAP5 GIMAP6 GIMAP7 GIMAP8 GIPR GJA1 GJA4 GJA5 GLB1L2 GLIPR1 GLYCTK GMPR GNA14 GNG11 GNG12 GNG2 GNS GOLGA6L9 GP1BA GPC1 GPC3 GPM6B GPR137B GPR4 GPR63 GPRASP2 GPRC5B GPRC5C GPX3 GRAP2 GRIK5 GRIN2D GRK5 GRN GRPEL1 GSE1 GSN GSTM4 GTPBP1 GUK1 GYPA GYPB GYPE H1-2 H2BC12 HAND2 HAPLN1 HAPLN3 HAS2 HBA1 HBA2 HBD HBE1 HBEGF HBG1 HBG2 HBZ HDC HDDC3 HECA HECW2 HEG1 HEMGN HERC6 HEXIM1 HEY1 HEY2 HIP1R HIRIP3 HK1 HLA-B HLTF HLX HMGA1 HMGA2 HMGB2 HMGN5 HMMR HNMT HNRNPU HOMER3 HOXB7 HOXB9 HPDL HPGD HPSE2 HPX HRC HRH2 HSD17B14 HSPB8 HSPE1 HSPG2 HTRA1 HTRA3 HYAL2 HYAL3 ICAM4 ICAM5 ID1 ID3 IDS IER3 IFFO2 IFI16 IFI6 IFIT2 IFITM2 IFITM3 IGDCC3 IGF2 IGFBP2 IGFBP3 IGFBP4 IGFBP7 IGLON5 IGSF1 IGSF8 IL13RA1 IL17RA IL18R1 IL1B IL1R1 IL1RAP IL1RN IL21R IL32 IL3RA IL4R IL6R IMMP2L IMPA2 IMPDH2 INKA2 INO80C INPP1 INSIG1 IQCE IRAG1 IRF8 ISY1-RAB43 ITGA1 ITGA2B ITGA3 ITGA5 ITGA8 ITGA9 ITGAL ITGAV ITGB3 ITGB5 ITLN2 ITM2B ITM2C ITPKB ITPR1 ITPR3 JAG1 JAG2 JAKMIP2 JAM3 JAML JCAD JPH1 JUND KANK3 KAT2B KBTBD11 KCNAB2 KCNE3 KCNH2 KCNK17 KCNK6 KCNMB4 KCNN2 KCNQ4 KCTD10 KCTD12 KDR KEL KHDC4 KHDRBS3 KHK KIAA1217 KIAA1671 KIF26A KIF4A KIFC3 KIT KITLG KL KLF1 KLF6 KLF7 KLHL3 KLHL4 KLHL6 KRI1 KRT18 KRT19 KRT8 LAIR1 LAMA1 LAMA4 LAMB1 LAMB2 LAMC1 LAPTM5 LAT LAT2 LBH LDB1 LDB2 LDLRAD2 LDLRAD3 LDLRAD4 LEF1 LENG8 LEPR LFNG LGALS1 LGALS3 LGALS9 LGALSL LGMN LGR4 LHFPL6 LIFR LIMCH1 LIN28A LIPA LIPG LITAF LMO2 LMO4 LOC728392 LOX LOXL2 LPAR5 LPAR6 LPL LPP LRATD2 LRIG3 LRP1 LRRC32 LRRC4 LRRC70 LRRC8C LRRCC1 LSP1 LTBP4 LY6G6D LY6G6F LYL1 LYST MAF MAFB MAGED2 MAGED4 MAGIX MALT1 MAN2A2 MANSC1 MAP1A MAP3K5 MAPK11 MARCKS MAST4 MATK MAX MBOAT1 MCAM MCCC1 MCTP1 MCTS2 MECOM MEGF6 METTL25B MFAP2 MFSD12 MFSD2B MGAT3 MICAL1 MICALL1 MICALL2 MID1 MID1IP1 MIEF2 MINPP1 MITF MLLT3 MMP14 MMP15 MMP16 MMP2 MMP9 MMRN2 MNS1 MOB1B MORC3 MPIG6B MPL MPO MPP1 MPP3 MPPE1 MPZL1 MPZL2 MRC1 MRPL13 MRPL33 MSANTD3-TMEFF1 MSH5 MSRB3 MST1 MTARC1 MTFMT MTSS1 MTTP MTUS1 MYCN MYH14 MYH6 MYL4 MYLK MYLK3 MYO10 MYO18A MYO18B MYO1B MYO1C MYO1D MYO1E MYO6 MYOF MYORG MYOZ2 MYRF MYZAP NAAA NAALAD2 NBPF11 NBPF15 NCF2 NCOA7 NCR3LG1 NDUFA1 NDUFB3 NDUFB8 NDUFS5 NECTIN3 NEDD9 NEK1 NEK3 NEMP1 NETO1 NFATC4 NFE2 NGFR NHSL1 NIBAN1 NIBAN2 NID2 NINL NIPSNAP3A NLGN4Y NLRP1 NLRP3 NMRK1 NOS3 NOSTRIN NOTCH1 NOTCH3 NOTCH4 NPIPB3 NPL NPR1 NPTN NQO1 NR5A2 NRARP NRG1 NRG3 NRGN NRP1 NRP2 NRROS NSMAF NSMCE1 NSUN6 NT5C NT5E NT5M NTRK1 NTRK3 NTS NUDT13 NUF2 NUP62CL NXF3 OAZ2 OGFRL1 OGT OIT3 OLFML2A OLFML3 OPTN OSBPL10 OSBPL6 OSMR OXCT1 P2RX1 P2RY8 PABPC1L PABPN1 PACS2 PALD1 PALLD PALM PALMD PAM PAN2 PARP14 PBK PBX1 PCCB PCDH1 PCDH10 PCDH12 PCDH17 PCDH7 PCDHA4 PCDHA6 PCDHB15 PCDHB16 PCDHB2 PCDHGA11 PCDHGB4 PCDHGB6 PCDHGB7 PCNX1 PCSK9 PCYT1B PDCD4 PDE3A PDE4B PDE4D PDE8A PDE9A PDGFA PDGFB PDGFC PDGFD PDGFRB PDLIM1 PDLIM2 PDLIM3 PDP1 PDZD8 PEA15 PEAK1 PEAR1 PEG10 PERP PET100 PF4 PFKFB2 PFKFB4 PGAP6 PHACTR2 PHGDH PHLDA1 PHLDB2 PIEZO2 PIGH PIK3AP1 PIK3C2B PIK3CB PIK3CD PIK3IP1 PIK3R6 PIM2 PIN4 PINK1 PIP5K1B PITPNM2 PITX2 PKLR PLA2G6 PLAAT3 PLAC8 PLAU PLBD1 PLCB2 PLCB3 PLCB4 PLCL1 PLD1 PLEK PLEKHA1 PLEKHA4 PLEKHA7 PLEKHG1 PLEKHG5 PLEKHO1 PLG PLIN2 PLK2 PLOD1 PLPP3 PLVAP PLXDC2 PLXNA2 PLXNA3 PLXNB1 PLXNC1 PLXND1 PMEPA1 PNISR PODXL POFUT2 POU2F2 PPCDC PPHLN1 PPM1H PPM1J PPP1R13B PPP1R14A PPP1R14C PPP1R16B PPP1R3B PRAM1 PRC1 PRCP PRDM1 PRELID2 PREX1 PREX2 PRG2 PRG3 PRICKLE1 PRKAB1 PRKAR2B PRKCB PRKCH PRKCQ PRND PROCR PROM1 PRRT2 PRSS23 PRSS57 PRTFDC1 PRUNE1 PSMB8 PSTPIP2 PTCHD4 PTGER3 PTGS1 PTMS PTPRB PTPRC PTPRCAP PTPRE PTPRK PTPRM PTPRS PTRH2 PTX3 PXDC1 PXDN PXN QNG1 QPCT RAB27A RAB27B RAB33A RAB38 RAB3D RACGAP1 RALA RALB RAMP2 RAPGEF3 RAPGEF5 RAPH1 RARRES2 RASGRP4 RASIP1 RASSF1 RASSF4 RASSF8 RBIS RBM14-RBM4 RBM24 RBM47 RBMS2 RBP1 RBP4 RBPMS RBPMS2 RCAN2 RCCD1 RCSD1 REC8 RELN RFESD RFTN2 RGL1 RGS18 RGS3 RGS5 RHAG RHBDF1 RHCE RHOB RHOJ RHOU RILP RIN2 RIOX2 RIPOR3 RMI2 RNASE1 RNASE4 RNASEH2B RNASEL RND3 RNF128 RNF157 RNF168 ROBO4 RPA3 RPL17-C18orf32 RPL21 RPL27 RPL30 RPL34 RPL36A RPL37A RPL38 RPS17 RPS23 RPS6 RPS6KA2 RSPO3 RSRP1 RTN1 RUFY1 RUNX3 RXRA S100A11 S100A13 S100A14 S100A16 S100A4 S100A6 S100A9 S100B S1PR1 SALL1 SAMD5 SAMSN1 SASH1 SASH3 SAT1 SAT2 SBF2 SCAMP2 SCARB2 SCGN SCHIP1 SCN7A SCN9A SDC2 SDC3 SDC4 SDCCAG8 SEC14L1 SEC14L5 SEL1L3 SELE SELENBP1 SELENOM SELENOP SELL SELP SELPLG SEMA3F SEMA3G SEMA4B SEMA4C SEMA6A SEMA6B SEPTIN10 SERINC5 SERPINA1 SERPINB8 SERPINE1 SERPINF1 SERPINI1 SETBP1 SEZ6L2 SFRP1 SFRP5 SFT2D1 SFXN3 SGCB SGCE SGK1 SGK3 SGPL1 SGSH SH2B1 SH2D2A SH2D3C SH3BGRL2 SH3BP4 SH3KBP1 SH3PXD2A SH3TC1 SHC2 SHE SIGLEC10 SIGLEC5 SIPA1L2 SKIDA1 SKIL SLC10A7 SLC12A4 SLC18A2 SLC1A4 SLC25A30 SLC25A37 SLC26A11 SLC27A1 SLC27A2 SLC27A3 SLC2A6 SLC30A1 SLC35G2 SLC37A1 SLC38A6 SLC38A7 SLC39A3 SLC40A1 SLC43A1 SLC43A3 SLC45A4 SLC46A3 SLC48A1 SLC6A19 SLC6A9 SLC7A2 SLC7A7 SLC7A8 SLC8A3 SLFN13 SLFN5 SLIT2 SLIT3 SLITRK4 SLITRK5 SMAD1 SMAD3 SMAD6 SMAD7 SMARCA1 SMCO4 SMDT1 SMIM3 SMTN SMTNL1 SMURF2 SNAI2 SNCA SNCAIP SNRK SNRPG SNTB1 SNX10 SNX25 SNX7 SORBS2 SORBS3 SORL1 SORT1 SOST SOX17 SOX7 SP140L SP6 SPARC SPATS2L SPC25 SPIN4 SPINK5 SPN SPNS2 SPOCK3 SPP1 SPR SPRY4 SPTA1 SPTAN1 SPTB SPTBN1 SRGAP2B SRPX SRPX2 SSBP2 SSX2IP ST3GAL4 ST3GAL6 ST6GALNAC1 ST6GALNAC3 ST8SIA4 ST8SIA6 STAB1 STARD8 STAT5B STC1 STIM2 STON2 STRA6 STRIP2 STX3 STXBP2 STXBP5 SULF1 SULF2 SULT1A1 SULT1A4 SUMF1 SVIL SYK SYNGAP1 SYNJ2 SYNPO SYTL4 TAC3 TAFA4 TAGLN TAGLN2 TAL1 TANC2 TARP TASL TBC1D16 TBC1D8 TBPL1 TCEA2 TCEAL7 TCF7L1 TCIM TCN2 TDRD9 TEAD1 TEC TEK TENT5C TEX2 TF TFAP2E TFDP2 TFPI TFPI2 TFR2 TFRC TGFB2 TGFBI TGFBR2 TGFBR3 TGM2 THBD THBS1 THEMIS2 THSD1 THY1 TIAM1 TICRR TIE1 TIFA TIGAR TIMP2 TIMP3 TJP1 TLCD4 TM4SF1 TM4SF18 TMA7 TMBIM1 TMC7 TMCC3 TMED8 TMEM100 TMEM106C TMEM121B TMEM14C TMEM163 TMEM164 TMEM204 TMEM231 TMEM243 TMEM255B TMEM37 TMEM65 TMOD2 TNC TNFAIP1 TNFAIP2 TNFAIP3 TNFAIP8 TNFRSF10D TNFRSF11A TNFRSF19 TNFRSF1B TNFRSF21 TNFSF10 TNFSF9 TNIP3 TNNI3 TNNT1 TNNT2 TNRC18 TNS2 TNS3 TOM1L1 TOP1MT TP53I11 TPM1 TPST2 TRAM1L1 TRANK1 TREML2 TRIM10 TRIM15 TRIM22 TRIM4 TRIM47 TRIM58 TRIOBP TRMT5 TRPC6 TSC22D1 TSLIG2 TSPAN12 TSPAN13 TSPAN15 TSPAN18 TSPAN32 TSPAN33 TSPAN7 TSPAN9 TSPOAP1 TSPYL2 TTC28 TTC7B TTC9 TTR TUBA1A TUBB1 TUBB2A TUBB2B TUBB3 TUBB4A TUBB6 TXNIP TYRO3 UACA UBASH3B UBE2J1 UBE2T UBR3 UBTD2 UCHL1 UCP2 UGT2B11 UNC13D UNC5B UQCRB UQCRH USHBP1 USP31 UTRN UXT VAMP5 VAT1 VCAN VCL VEGFA VEGFB VEGFC VIM VRTN VSIR VSNL1 VTN VWF WDFY2 WEE1 WFS1 WLS WNT11 WNT5A WNT5B WWTR1 XK YAF2 YAP1 YBEY YOD1 ZBTB16 ZBTB46 ZCCHC24 ZEB1 ZFP36 ZFPM1 ZGRF1 ZHX2 ZMYND8 ZNF100 ZNF112 ZNF121 ZNF175 ZNF219 ZNF385A ZNF397 ZNF423 ZNF532 ZNF589 ZNF594 ZNF600 ZNF608 ZNF672 ZNF71 ZNF850 ZNG1F ZSWIM1 ZSWIM4

Column: mmc2.xlsx-CD43_iG2negND_iG2posND-GENE_NAME
Caption: Data S1. Genes Differentially Expressed in iG2+/+ and iG2−/− HE, Non-HE, and CD43+ Cells
Genes (1582): A2M AAK1 AAMDC ABAT ABCA1 ABCA7 ABCB6 ABCC4 ABCG1 ABHD16A ABHD2 ABHD4 ABI3 ABL2 ABLIM1 ABTB2 ACCS ACER2 ACIN1 ACP3 ACSL1 ACSM3 ACSS1 ACTA2 ACTC1 ACVRL1 ADAM12 ADAM19 ADAM23 ADAMTS12 ADAMTS4 ADAMTS9 ADCY3 ADCY4 ADCYAP1 ADGRA2 ADGRE2 ADGRF5 ADGRG3 ADGRG6 ADGRL2 ADGRL4 ADM ADORA2B ADRA2A AFAP1L1 AFAP1L2 AFP AGAP1 AGAP5 AGPAT2 AGRN AGT AHNAK AHR AHSG AJUBA AK7 AKR1C1 AKR1D1 AKR7A2 ALAS2 ALCAM ALDH1A1 ALOX12 AMACR AMHR2 AMMECR1 AMOT AMOTL2 ANGPT2 ANGPTL2 ANGPTL4 ANK1 ANK3 ANKRD1 ANKRD18B ANKRD27 ANKRD33B ANTXR2 ANXA1 ANXA2 ANXA3 ANXA5 ANXA6 AP1S2 APBB1 APBB1IP APBB2 APLNR APOA1 APOA2 APOA4 APOB APOBEC3B APOBEC3C APOBEC3D APOBEC3F APOBEC3G APOC3 APOLD1 APOM APP AQP3 ARAP3 ARHGAP18 ARHGAP26 ARHGAP28 ARHGAP29 ARHGAP6 ARHGEF15 ARHGEF17 ARHGEF25 ARHGEF6 ARL15 ARL4C ARL6 ARL8A ARMC8 ARMCX2 ARMCX4 ARRDC3 AS3MT ASGR1 ASGR2 ASIC4 ASPHD2 ASPNAT ASS1 ATP10D ATP1B1 ATP2A3 ATP5F1E ATP5IF1 ATP5ME ATP5MF ATP6V0A2 ATP8B1 ATP8B4 ATP9A ATXN7L1 B3GALNT1 BAALC BACE2 BCAM BCAR1 BCAR3 BCHE BCL2 BCL2L1 BCL2L11 BCL6B BCORL1 BEND7 BEX1 BEX4 BGN BIN1 BLOC1S5 BLVRB BMF BMI1 BMP10 BMP2 BMP2K BMP4 BMP6 BMPR2 BNIP3L BRCA2 BST2 BTK C2CD2 C4A CA8 CABLES1 CADM1 CADM4 CALCRL CALD1 CALHM5 CAMK1 CAMK2D CAMSAP2 CAP2 CAPG CAPN5 CAPRIN2 CARD10 CARMIL1 CARTPT CASK CASS4 CAT CAV1 CAV2 CAVIN2 CAVIN3 CBFA2T3 CCDC106 CCDC12 CCDC136 CCDC18 CCDC183 CCDC69 CCDC8 CCDC88B CCL2 CCM2L CCN1 CCN2 CCND3 CCNYL1 CCR6 CCSER2 CD180 CD200 CD200R1 CD226 CD248 CD276 CD300A CD302 CD34 CD36 CD3D CD40 CD47 CD48 CD53 CD55 CD59 CD84 CD86 CD9 CD93 CDC42EP1 CDC42EP3 CDC50A CDH1 CDH11 CDH13 CDH2 CDH5 CDK14 CDKN1C CDKN2B CDKN2D CDKN3 CEBPA CEMIP2 CENPF CENPQ CEP112 CERS2 CETN3 CFAP210 CFAP45 CFH CFP CGNL1 CHST15 CHST2 CITED2 CKAP2L CKAP4 CKB CKS1B CKS2 CLCN4 CLDN5 CLDN7 CLEC11A CLEC14A CLEC1A CLIP3 CLK1 CLSTN3 CMAS CMBL CMIP CMTM5 CNRIP1 CNST COG8 COL11A1 COL15A1 COL1A1 COL1A2 COL24A1 COL27A1 COL2A1 COL3A1 COL4A1 COL4A2 COL4A6 COL5A1 COL5A2 COL6A1 COL6A2 COL9A2 COLEC10 COLEC12 CORO1A CORO6 COX17 COX5B COX7A2 COX7B COX7C CPE CPED1 CPNE2 CPOX CPT1C CPVL CREB3L3 CRIM1 CRIP2 CRIPT CRISPLD1 CRMP1 CROT CRYBG3 CRYM CSF1R CSF2RB CSGALNACT1 CSRP2 CTHRC1 CTNNBL1 CTSH CTSO CTTN CTTNBP2 CX3CR1 CXCL1 CXCL12 CXCL3 CXCL5 CXCR4 CYBB CYP1A1 CYP27A1 CYP2S1 CYTH4 CYTIP CYTL1 DAB2 DACT1 DAPK3 DAPP1 DBF4B DBNDD2 DCBLD1 DCBLD2 DCHS1 DCLK2 DDC DDIT4 DENND2B DENND3 DENND5B DES DGKI DHRS1 DIAPH1 DIAPH2 DIAPH3 DIO3 DIPK1A DKK1 DKK3 DLGAP4 DLK1 DLL4 DLX3 DNAJB5 DNAJC6 DNAJC9 DOCK4 DOCK5 DOCK6 DOCK8 DOCK9 DOK3 DOK4 DPF3 DPP4 DPYSL3 DSE DSG2 DSP DUSP3 DUSP5 DUSP6 DUT DYNLT3 DYSF ECE1 ECM1 ECSCR EDN1 EFCAB14 EFEMP1 EFEMP2 EFHC2 EFNA1 EFNB1 EFNB2 EFS EGFL8 EGR1 EHD4 ELK3 ELL2 ELOVL6 EMCN EME1 EMP1 EMP3 EMX1 ENG ENO2 ENO3 ENPP1 ENPP2 ENSA ENTPD1 ENTPD7 ENTREP3 ENY2 EOGT EPAS1 EPB41 EPB41L3 EPB41L4A EPB42 EPCAM EPHA2 EPHX2 EPOR ERBB2 ERCC6 ERG ERMAP ERO1A ERRFI1 ESAM ESCO2 ESM1 ETS1 EXOC3L1 EXT1 EXTL3 F2RL1 F2RL2 F2RL3 F3 FADS1 FADS2 FAH FAM107B FAM111A FAM114A1 FAM117A FAM124B FAM13C FAM174B FAM184A FAM20C FAM219A FAM43A FAM86B1 FANK1 FARP1 FAT4 FBLIM1 FBN1 FBN2 FBXL7 FBXO21 FCER1G FCGR1A FCN3 FECH FERMT2 FERMT3 FEZ1 FGA FGB FGFBP3 FGFR1 FGG FHIP2A FILIP1 FKBP11 FKBP1B FKBP2 FKBP9 FLNC FLRT2 FLRT3 FLT1 FLT4 FMNL2 FMNL3 FN1 FNBP1 FNDC3B FNTB FOXC1 FOXN2 FPR2 FRAS1 FREM1 FRMD4B FRZB FSCN1 FSD1 FSTL1 FTH1 FUNDC1 FUT1 FXN FXYD5 FXYD6 FZD1 FZD4 FZD5 FZD6 FZD7 G0S2 G2E3 GAB3 GABBR1 GABRE GABRQ GAD1 GADD45A GADD45B GALC GALK2 GALNT10 GALNT14 GALNT18 GAP43 GARRE1 GAS6 GASK1B GATA1 GATA2 GATA3 GATA4 GBP2 GBP4 GCNT1 GCOM1 GCSAML GDF11 GDPD1 GDPD5 GFI1B GIMAP1 GIMAP4 GIMAP5 GIMAP6 GIMAP7 GIMAP8 GIPR GJA1 GJA4 GJA5 GLB1L2 GLIPR1 GLYCTK GMPR GNA14 GNG11 GNG12 GNG2 GNS GOLGA6L9 GP1BA GPC1 GPC3 GPM6B GPR137B GPR4 GPR63 GPRASP2 GPRC5B GPRC5C GPX3 GRAP2 GRIK5 GRIN2D GRK5 GRN GRPEL1 GSE1 GSN GSTM4 GTPBP1 GUK1 GYPA GYPB GYPE H1-2 H2BC12 HAND2 HAPLN1 HAPLN3 HAS2 HBA1 HBA2 HBD HBE1 HBEGF HBG1 HBG2 HBZ HDC HDDC3 HECA HECW2 HEG1 HEMGN HERC6 HEXIM1 HEY1 HEY2 HIP1R HIRIP3 HK1 HLA-B HLTF HLX HMGA1 HMGA2 HMGB2 HMGN5 HMMR HNMT HOMER3 HOXB7 HOXB9 HPDL HPGD HPSE2 HPX HRC HRH2 HSD17B14 HSPB8 HSPE1 HSPG2 HTRA1 HTRA3 HYAL2 HYAL3 ICAM4 ICAM5 ID1 ID3 IDS IER3 IFFO2 IFI16 IFI6 IFIT2 IFITM2 IFITM3 IGDCC3 IGF2 IGFBP2 IGFBP3 IGFBP4 IGFBP7 IGLON5 IGSF1 IGSF8 IL13RA1 IL17RA IL18R1 IL1B IL1R1 IL1RAP IL1RN IL21R IL32 IL3RA IL4R IL6R IMMP2L IMPA2 IMPDH2 INKA2 INO80C INPP1 INSIG1 IQCE IRAG1 IRF8 ISY1-RAB43 ITGA1 ITGA2B ITGA3 ITGA5 ITGA8 ITGA9 ITGAL ITGAV ITGB3 ITGB5 ITLN2 ITM2B ITM2C ITPKB ITPR1 ITPR3 JAG1 JAG2 JAKMIP2 JAM3 JAML JCAD JPH1 JUND KANK3 KAT2B KBTBD11 KCNAB2 KCNE3 KCNH2 KCNK17 KCNK6 KCNMB4 KCNN2 KCNQ4 KCTD10 KCTD12 KDR KEL KHDC4 KHDRBS3 KHK KIAA1217 KIAA1671 KIF26A KIF4A KIFC3 KIT KITLG KL KLF1 KLF6 KLF7 KLHL3 KLHL4 KLHL6 KRI1 KRT18 KRT19 KRT8 LAIR1 LAMA1 LAMA4 LAMB1 LAMB2 LAMC1 LAPTM5 LAT LAT2 LBH LDB1 LDB2 LDLRAD2 LDLRAD3 LDLRAD4 LEF1 LENG8 LEPR LFNG LGALS1 LGALS3 LGALS9 LGALSL LGMN LGR4 LHFPL6 LIFR LIMCH1 LIN28A LIPA LIPG LITAF LMO2 LMO4 LOX LOXL2 LPAR5 LPAR6 LPL LPP LRATD2 LRIG3 LRP1 LRRC32 LRRC4 LRRC70 LRRC8C LRRCC1 LSP1 LTBP4 LY6G6D LY6G6F LYL1 LYST MAF MAFB MAGED2 MAGED4 MAGIX MALT1 MAN2A2 MANSC1 MAP1A MAP3K5 MAPK11 MARCKS MAST4 MATK MAX MBOAT1 MCAM MCCC1 MCTP1 MECOM MEGF6 METTL25B MFAP2 MFSD12 MFSD2B MGAT3 MICAL1 MICALL1 MICALL2 MID1 MID1IP1 MINPP1 MITF MLLT3 MMP14 MMP15 MMP16 MMP2 MMP9 MMRN2 MNS1 MOB1B MORC3 MPL MPO MPP1 MPP3 MPPE1 MPZL1 MPZL2 MRC1 MRPL13 MRPL33 MSH5 MSRB3 MST1 MTARC1 MTFMT MTSS1 MTTP MTUS1 MYCN MYH14 MYH6 MYL4 MYLK MYLK3 MYO10 MYO18A MYO18B MYO1B MYO1C MYO1D MYO1E MYO6 MYOF MYORG MYOZ2 MYRF MYZAP NAAA NAALAD2 NBPF11 NBPF15 NCF2 NCOA7 NCR3LG1 NDUFA1 NDUFB3 NDUFB8 NDUFS5 NECTIN3 NEDD9 NEK1 NEK3 NEMP1 NETO1 NFATC4 NFE2 NGFR NHSL1 NIBAN1 NIBAN2 NID2 NINL NIPSNAP3A NLGN4Y NLRP1 NLRP3 NMRK1 NOS3 NOSTRIN NOTCH1 NOTCH3 NOTCH4 NPL NPR1 NPTN NQO1 NR5A2 NRARP NRG1 NRG3 NRGN NRP1 NRP2 NSMAF NSMCE1 NSUN6 NT5C NT5E NT5M NTRK1 NTRK3 NTS NUDT13 NUF2 NUP62CL NXF3 OAZ2 OGFRL1 OGT OIT3 OLFML2A OLFML3 OPTN OSBPL10 OSBPL6 OSMR OXCT1 P2RX1 P2RY8 PABPC1L PABPN1 PACS2 PALD1 PALLD PALM PALMD PAM PAN2 PARP14 PBK PBX1 PCCB PCDH1 PCDH10 PCDH12 PCDH17 PCDH7 PCDHA4 PCDHA6 PCDHB15 PCDHB16 PCDHB2 PCDHGA11 PCDHGB4 PCDHGB6 PCDHGB7 PCNX1 PCSK9 PCYT1B PDCD4 PDE3A PDE4B PDE4D PDE8A PDE9A PDGFA PDGFB PDGFC PDGFD PDGFRB PDLIM1 PDLIM2 PDLIM3 PDP1 PDZD8 PEA15 PEAK1 PEAR1 PEG10 PERP PET100 PF4 PFKFB2 PFKFB4 PGAP6 PHACTR2 PHGDH PHLDA1 PHLDB2 PIEZO2 PIGH PIK3AP1 PIK3C2B PIK3CB PIK3CD PIK3IP1 PIK3R6 PIM2 PIN4 PINK1 PIP5K1B PITPNM2 PITX2 PKLR PLA2G6 PLAAT3 PLAC8 PLAU PLBD1 PLCB2 PLCB3 PLCB4 PLCL1 PLD1 PLEK PLEKHA1 PLEKHA4 PLEKHA7 PLEKHG1 PLEKHG5 PLEKHO1 PLG PLIN2 PLK2 PLOD1 PLPP3 PLVAP PLXDC2 PLXNA2 PLXNA3 PLXNB1 PLXNC1 PLXND1 PMEPA1 PNISR PODXL POFUT2 POU2F2 PPCDC PPHLN1 PPM1H PPM1J PPP1R13B PPP1R14A PPP1R14C PPP1R16B PPP1R3B PRAM1 PRC1 PRCP PRDM1 PRELID2 PREX1 PREX2 PRG2 PRG3 PRICKLE1 PRKAB1 PRKAR2B PRKCB PRKCH PRKCQ PRND PROCR PROM1 PRRT2 PRSS23 PRSS57 PRTFDC1 PRUNE1 PSMB8 PSTPIP2 PTCHD4 PTGER3 PTGS1 PTMS PTPRB PTPRC PTPRCAP PTPRE PTPRK PTPRM PTPRS PTRH2 PTX3 PXDC1 PXDN PXN QPCT RAB27A RAB27B RAB33A RAB38 RAB3D RACGAP1 RALA RALB RAMP2 RAPGEF3 RAPGEF5 RAPH1 RARRES2 RASGRP4 RASIP1 RASSF1 RASSF4 RASSF8 RBM24 RBM47 RBMS2 RBP1 RBP4 RBPMS RBPMS2 RCAN2 RCCD1 RCSD1 REC8 RELN RFESD RFTN2 RGL1 RGS18 RGS3 RGS5 RHAG RHBDF1 RHCE RHOB RHOJ RHOU RILP RIN2 RIOX2 RIPOR3 RMI2 RNASE1 RNASE4 RNASEH2B RNASEL RND3 RNF128 RNF157 RNF168 ROBO4 RPA3 RPL21 RPL27 RPL30 RPL34 RPL36A RPL37A RPL38 RPS17 RPS23 RPS6 RPS6KA2 RSPO3 RTN1 RUFY1 RUNX3 RXRA S100A11 S100A13 S100A14 S100A16 S100A4 S100A6 S100A9 S100B S1PR1 SALL1 SAMD5 SAMSN1 SASH1 SASH3 SAT1 SAT2 SBF2 SCAMP2 SCARB2 SCGN SCHIP1 SCN7A SCN9A SDC2 SDC3 SDC4 SDCCAG8 SEC14L1 SEC14L5 SEL1L3 SELE SELENBP1 SELENOM SELENOP SELL SELP SELPLG SEMA3F SEMA3G SEMA4B SEMA4C SEMA6A SEMA6B SEPTIN10 SERINC5 SERPINA1 SERPINB8 SERPINE1 SERPINF1 SERPINI1 SETBP1 SEZ6L2 SFRP1 SFRP5 SFT2D1 SFXN3 SGCB SGCE SGK1 SGK3 SGPL1 SGSH SH2B1 SH2D2A SH2D3C SH3BGRL2 SH3BP4 SH3KBP1 SH3PXD2A SH3TC1 SHC2 SHE SIGLEC10 SIGLEC5 SIPA1L2 SKIDA1 SKIL SLC10A7 SLC12A4 SLC18A2 SLC1A4 SLC25A30 SLC25A37 SLC26A11 SLC27A1 SLC27A2 SLC27A3 SLC2A6 SLC30A1 SLC35G2 SLC37A1 SLC38A6 SLC38A7 SLC39A3 SLC40A1 SLC43A1 SLC43A3 SLC45A4 SLC46A3 SLC48A1 SLC6A19 SLC6A9 SLC7A2 SLC7A7 SLC7A8 SLC8A3 SLFN13 SLFN5 SLIT2 SLIT3 SLITRK4 SLITRK5 SMAD1 SMAD3 SMAD6 SMAD7 SMARCA1 SMIM3 SMTN SMTNL1 SMURF2 SNAI2 SNCA SNCAIP SNRK SNRPG SNTB1 SNX10 SNX25 SNX7 SORBS2 SORBS3 SORL1 SORT1 SOST SOX17 SOX7 SP140L SP6 SPARC SPATS2L SPC25 SPIN4 SPINK5 SPN SPNS2 SPOCK3 SPP1 SPR SPRY4 SPTA1 SPTAN1 SPTB SPTBN1 SRPX SRPX2 SSBP2 SSX2IP ST3GAL4 ST3GAL6 ST6GALNAC1 ST6GALNAC3 ST8SIA4 ST8SIA6 STAB1 STARD8 STAT5B STC1 STIM2 STON2 STRA6 STRIP2 STX3 STXBP2 STXBP5 SULF1 SULF2 SULT1A1 SUMF1 SVIL SYK SYNGAP1 SYNJ2 SYNPO SYTL4 TAC3 TAFA4 TAGLN TAGLN2 TAL1 TANC2 TARP TBC1D16 TBC1D8 TBPL1 TCEA2 TCEAL7 TCF7L1 TCN2 TDRD9 TEAD1 TEC TEK TENT5C TEX2 TF TFAP2E TFDP2 TFPI TFPI2 TFR2 TFRC TGFB2 TGFBI TGFBR2 TGFBR3 TGM2 THBD THBS1 THEMIS2 THSD1 THY1 TIAM1 TICRR TIE1 TIFA TIMP2 TIMP3 TJP1 TLCD4 TM4SF1 TM4SF18 TMA7 TMBIM1 TMC7 TMCC3 TMED8 TMEM100 TMEM106C TMEM121B TMEM14C TMEM163 TMEM164 TMEM204 TMEM231 TMEM243 TMEM255B TMEM37 TMEM65 TMOD2 TNC TNFAIP1 TNFAIP2 TNFAIP3 TNFAIP8 TNFRSF10D TNFRSF11A TNFRSF19 TNFRSF1B TNFRSF21 TNFSF10 TNFSF9 TNIP3 TNNI3 TNNT1 TNNT2 TNRC18 TNS2 TNS3 TOM1L1 TOP1MT TP53I11 TPM1 TPST2 TRAM1L1 TRANK1 TREML2 TRIM10 TRIM15 TRIM22 TRIM4 TRIM47 TRIM58 TRIOBP TRMT5 TRPC6 TSC22D1 TSPAN12 TSPAN13 TSPAN15 TSPAN18 TSPAN32 TSPAN33 TSPAN7 TSPAN9 TSPOAP1 TSPYL2 TTC28 TTC7B TTC9 TTR TUBA1A TUBB1 TUBB2A TUBB2B TUBB3 TUBB4A TUBB6 TXNIP TYRO3 UACA UBASH3B UBE2J1 UBE2T UBR3 UBTD2 UCHL1 UCP2 UGT2B11 UNC13D UNC5B UQCRB UQCRH USHBP1 USP31 UTRN UXT VAMP5 VAT1 VCAN VCL VEGFA VEGFB VEGFC VIM VRTN VSNL1 VTN VWF WDFY2 WEE1 WFS1 WLS WNT11 WNT5A WNT5B WWTR1 XK YAF2 YAP1 YBEY YOD1 ZBTB16 ZBTB46 ZCCHC24 ZEB1 ZFP36 ZFPM1 ZHX2 ZMYND8 ZNF100 ZNF121 ZNF175 ZNF219 ZNF385A ZNF397 ZNF423 ZNF532 ZNF589 ZNF594 ZNF600 ZNF608 ZNF672 ZNF71 ZNF850 ZNG1F ZSWIM1 ZSWIM4
